Source: Rummagene, which extracts columns of genes from supplementary tables. Genes are given as human symbols even where the study used another organism, and not in the table's order.

Genes (6): DIAPH3, SMAD4, HDAC5, CDC7, FMR1, APBA3
Column: elife-23961-fig1-data3.docx-0-Unnamed_0
Caption: We study three NESs that uniquely match the all-helical class **3**  Crystallization conditions of CRM1-NES complexes.DOI: http://dx.doi.org/10.7554/eLife.23961.005

Paper: PMC5358978
